Paper: PMC7438559
Gene lists read by software from the paper's tables and supplementary files (Rummagene). Names were converted to human gene symbols, whatever the organism studied; row order is not kept.

Column: Table_4.xlsx-Hub_targets-name
Caption: Detailed information on the 32 hub targets in this PPI network is presented in **Supplementary Table S4**  List of the 32 hub targets in this PPI network  Click here for additional data file
Genes (32): AKT1, ALB, ANXA5, APP, AR, BCL2L1, CASP3, CCND1, EGFR, ESR1, HRAS, HSP90AA1, IGF1, IL2, JAK2, KDR, MAP2K1, MAPK1, MAPK14, MAPK8, MDM2, MMP2, MMP9, NOS3, NR3C1, PIK3R1, PPARG, PTGS2, RELA, SRC, STAT3, TNF

Column: Table_1.xlsx-Sheet1-Total-targets
Caption: obtained for further analysis after the removal of duplicate targets. Details are provided in **Supplementary Table S1**  Targets of CPT used for network construction  Click here for additional data file
Genes (263): ABL1, ABO, ACADM, ADAM17, ADAM33, ADH1C, ADH5, ADK, ADRA1A, ADRA1B, ADRA1D, ADRB2, AKR1B1, AKR1C1, AKR1C2, AKR1C3, AKT1, AKT2, ALB, AMD1, ANG, ANXA5, APOA2, APP, AR, ARL5A, AURKA, BACE1, BCAT2, BCHE, BCL2L1, BHMT, BIRC5, BIRC7, BLVRB, BMP2, BRAF, BTK, CA2, CASP1, CASP3, CBR1, CBS, CCNA2, CCND1, CCNT1, CDK2, CDK5R1, CES1, CFB, CHEK1, CHRM1, CHRM2, CHRM3, CHRM4, CHRM5, CHRNA7, CRABP2, CTNNA1, CTSB, CTSF, CTSK, CTSS, CYP2C8, CYP2C9, DAPK1, DCK, DHFR, DPEP1, DPP4, DRD1, DUSP6, DUT, EDN1, EGFR, EIF4E, ELANE, EPHB4, EPHX2, ERBB4, ERI1, ESR1, ESR2, ESRRG, F10, F11, F2, FABP4, FABP6, FABP7, FDPS, FECH, FGFR1, FGFR2, FKBP1A, FKBP3, FNTA, FOLH1, GABRA1, GART, GC, GLO1, GM2A, GPI, GSK3B, GSR, GSTA1, GSTA3, GSTP1, GSTT2, HADH, HCK, HDAC8, HMGCR, HMOX1, HNF4G, HNMT, HPN, HRAS, HSD11B1, HSD17B1, HSP90AA1, HSP90AB1, HSPA8, IGF1, IGF1R, IL12A, IL12B, IL2, IMPDH2, INSR, ITGAL, ITK, IVD, JAK2, JAK3, KAT2B, KDR, KIF11, KIT, LCK, LCN2, LSS, LTA4H, LYPLA2, MAOB, MAP2K1, MAPK1, MAPK10, MAPK14, MAPK8, MAPKAPK2, MDM2, MET, METAP2, MIF, MME, MMP12, MMP13, MMP2, MMP3, MMP8, MMP9, MTAP, MTHFD1, NCOA1, NCOA2, NOS3, NQO1, NR1H2, NR1H3, NR1H4, NR1I2, NR1I3, NR3C1, NR3C2, NT5M, OPRD1, OPRM1, PADI4, PAK5, PAPSS1, PARP1, PCK1, PCTP, PDE3B, PDE4B, PDE4D, PDE5A, PDK2, PDPK1, PGR, PIK3R1, PIM1, PITPNA, PLA2G2A, PNMT, PPARA, PPARD, PPARG, PPIA, PPP1CC, PPP5C, PRKACA, PRKCQ, PROCR, PTGS1, PTGS2, PTPN1, PTPN11, PYGL, RAB5A, RAC1, RAP2A, RARA, RARB, RARG, RBP4, RELA, REN, RFK, RND3, RORA, RXRA, RXRB, S100A9, SCN5A, SDS, SEC14L2, SERPINA1, SETD7, SHBG, SIRT5, SOD2, SORD, SRC, STAT3, STS, SULT1E1, SULT2A1, SULT2B1, SYK, TEK, TGFB2, TGFBR1, TGM3, THRA, THRB, TNF, TOP2B, TPH1, TPSB2, TRAPPC3, TRDMT1, TTPA, TTR, UCK2, VDR, WARS1, WAS, XIAP, YARS1, ZAP70

Column: Table_3.xlsx-Common_target-Common-targets_239
Caption: HCC. Detailed information regarding the common targets of CPT and HCC is shown in **Supplementary Table S3**  List of the common targets of CPT and HCC  Click here for additional data file
Genes (235): ABL1, ABO, ACADM, ACHE, ADAM17, ADH1C, ADH5, ADK, ADRA1A, ADRA1B, ADRB2, AKR1B1, AKR1C1, AKR1C2, AKR1C3, AKT1, AKT2, ALB, AMD1, ANG, ANXA5, APOA2, APP, AR, ARL5A, AURKA, BCAT2, BCHE, BCL2L1, BIRC5, BIRC7, BLVRB, BMP2, BRAF, BTK, CA2, CASP1, CASP3, CBR1, CBS, CCNA2, CCND1, CCNT1, CDK2, CDK5R1, CES1, CFB, CHEK1, CHRM4, CHRNA7, CRABP2, CTNNA1, CTSB, CTSK, CTSS, CYP2C8, DAPK1, DCK, DHFR, DPP4, DUSP6, DUT, EDN1, EGFR, EIF4E, ELANE, EPHB4, EPHX2, ERBB4, ESR1, ESR2, ESRRG, F10, F11, F2, FABP4, FABP6, FDPS, FECH, FGFR1, FGFR2, FKBP1A, FKBP3, FNTA, FOLH1, GART, GC, GLO1, GM2A, GPI, GSK3B, GSR, GSTA1, GSTA3, GSTP1, GSTT2, HADH, HCK, HDAC8, HMGCR, HMOX1, HNF4G, HNMT, HPN, HRAS, HSD11B1, HSD17B1, HSP90AA1, HSP90AB1, HSPA8, IGF1, IGF1R, IL12A, IL12B, IL2, INSR, ITGAL, ITK, IVD, JAK2, JAK3, KAT2B, KDR, KIF11, KIT, LCK, LCN2, LSS, MAOB, MAP2K1, MAPK1, MAPK10, MAPK14, MAPK8, MDM2, MET, METAP2, MIF, MME, MMP12, MMP13, MMP2, MMP3, MMP8, MMP9, MTAP, MTHFD1, NCOA1, NCOA2, NOS3, NQO1, NR1H2, NR1H3, NR1H4, NR1I2, NR1I3, NR3C1, NR3C2, OPRD1, OPRM1, PADI4, PAK5, PAPSS1, PARP1, PCK1, PCTP, PDE3B, PDK2, PDPK1, PGR, PIK3R1, PIM1, PITPNA, PLA2G2A, PNMT, PPARA, PPARD, PPARG, PPIA, PPP1CC, PPP5C, PRKACA, PRKCQ, PROCR, PTGS1, PTGS2, PTPN1, PTPN11, PYGL, RAB5A, RAC1, RAP2A, RARA, RARB, RARG, RBP4, RELA, REN, RFK, RND3, RORA, RXRA, RXRB, S100A9, SDS, SEC14L2, SERPINA1, SETD7, SHBG, SIRT5, SOD2, SORD, SRC, STAT3, SULT1E1, SULT2A1, SULT2B1, SYK, TEK, TGFB2, TGFBR1, TGM3, THRA, THRB, TNF, TOP2B, TRDMT1, TTPA, TTR, UCK2, VDR, WARS1, WAS, XIAP, YARS1
